Paper: PMC4774130
Source: Rummagene, which extracts columns of genes from supplementary tables. Genes are given as human symbols even where the study used another organism, and not in the table's order.

Column: 12983_2016_142_MOESM9_ESM.xlsx-Additional_file_9-Additional_file_9_List_of_the_22_loci_used_in_this_study_and_primer_information
Genes (21): ABCA1 ADORA3 AMER1 APP CREM DENND5A DMRT1 ERC2 FES FOXP1 MAPKAP1 MBD5 MT-CO1 MT-CYB NEGR1 RAG1 RAG2 RPGRIP1 SGMS1 SIM1 ZFX
